Source: Rummagene, which extracts columns of genes from supplementary tables. Genes are given as human symbols even where the study used another organism, and not in the table's order.

Genes (257): ACP6, ACSM6, ACTBL2, ACTRT1, ADRA2C, AJAP1, ALDH3B2, ALG10, ALG1L2, AMPH, ANO3, ANXA5, AQP12B, ARRDC4, ART5, ASB14, ASCL4, ASNS, AVPI1, B3GNT5, BCKDHB, BRF1, BTBD6, C1GALT1, C8orf33, CAPN7, CARMIL3, CCT8L2, CCZ1B, CD38, CDC16, CDH10, CDH9, CEACAM21, CHD1, CIITA, CLDN25, CLEC6A, CLMP, CMTM3, CMTM4, CNTN3, COA6, COL6A5, CPT2, CRH, CRLF2, CST2, CTSO, CXXC4, CYP11B2, CYP2A13, CYP2B6, CYP4A22, DCAF12L1, DEFA5, DEFB107A, DEFB107B, DEFB115, DEFB130A, DEFB130B, DEFB131A, DEFB131B, DEFB134, DHRS4L2, DMAC2, DNAH12, DNAJC15, DOCK9, DRD5, EDARADD, EOMES, EPC1, ERG, FAM110C, FAM3A, FAM86B1, FAM86B2, FAM90A1, FAM90A26, FBXO25, FGFBP1, FHL2, FOXD4L3, FOXD4L6, FOXR1, FRG2B, FRG2C, FRMD5, GCH1, GJA5, GNA14, GOLM2, GOLPH3L, GPR158, GPR35, GPR39, GRAMD1B, GRIA1, GRXCR1, GSC, GSTA2, GSTA3, GSTA4, GSTA5, H2BC13, HAND1, HMX1, HORMAD1, HS1BP3, HS3ST6, HSD17B6, IGF2R, IKBKG, IL17RA, INTU, ITGB1, KCNJ15, KMT2E, KNL1, KRTAP5-11, KYAT1, LAMP3, LARP1, LEFTY2, LGALS8, LINGO2, LMBR1L, LMCD1, LMX1B, LONRF1, LRRC32, LY6E, LYZL1, MANEA, MARVELD1, MRPS17, MSRB1, MUC20, MUC4, MYO3A, MZT2A, NCK2, NMBR, NMUR2, NOTO, NPFFR1, NPHP4, OCM2, OPALIN, OR11H1, OR11H12, OR11H2, OR11H4, OR4C12, OR5K3, OR5K4, OSBPL11, OTOP1, PABPC5, PCDH11Y, PCDH7, PCOLCE2, PDGFC, PDLIM1, PDZD7, PGM5, PLEKHG4B, PLK2, PPA1, PRAG1, PRDM9, QRFPR, RAB11FIP5, RAB6C, RAD51, RASA3, RBSN, RGPD5, RHOB, RRS1, SAMD4A, SDE2, SDHA, SDR9C7, SERPINA3, SFXN3, SH3YL1, SHOX, SLC15A1, SLC16A1, SLC1A7, SLC22A1, SLC35F3, SLC4A7, SNTG2, SOCS6, SPATS1, SPIDR, SPOUT1, SPRR2B, SPRR2E, SRPK2, STARD3NL, SVIL, SVIP, SYCE1, TACR3, TAFA3, TBL1Y, TLL1, TLL2, TMEM121, TMEM14A, TMEM18, TMPRSS11E, TNFSF11, TRAPPC4, TRIM43, TRIM43B, TRIM61, TRPC1, TRPV2, TSKU, TSPAN14, TSPY1, TTBK1, TUBA1B, TVP23A, UBB, UGT2B15, UGT2B17, UNC93B1, USP17L1, USP17L2, USP17L3, VPS13A, WSCD2, XKR3, XNDC1N, ZBTB43, ZFP69, ZFP69B, ZNF100, ZNF140, ZNF16, ZNF184, ZNF195, ZNF2, ZNF429, ZNF596, ZNF705A, ZNF713, ZNF774, ZNF891, ZNF892, ZW10
Column: spectrum.00485-22-s0004.xlsx-LTR5A-Genes_putatively_regulated_by_LTR5A

Genes (324): ABHD11, ABT1, ACKR2, ACKR4, ACSM6, ACTBL2, ADAM12, AGL, AJAP1, AMPH, ANXA5, APTX, ARRDC4, ARSB, ART5, ASCL4, ASL, AVPI1, BCL2A1, BCR, BET1L, BRF1, BTBD6, C16orf54, C8orf33, CA6, CACNA1B, CARMIL3, CATIP, CBLN4, CCDC112, CCDC183, CDC16, CDC42EP3, CES2, CES3, CHGA, CHGB, CHRM3, CIMAP1A, CLDN3, CMTM3, CMTM4, COA6, COL22A1, CPT2, CRHBP, CST2, CTAG1A, CTAG1B, CWH43, CXXC4, CYP2A13, CYP2A6, CYP2A7, CYP2B6, CYP2J2, CYP8B1, DHDH, DHRS4, DHRS4L2, DIRAS2, DNAH14, DNAJC15, DOCK9, DPP7, DYNLRB1, EGLN2, EOMES, EPCIP, EPS8L3, FAM185A, FAM90A1, FAM90A26, FANK1, FBXO25, FEM1C, FOXD4L5, FOXD4L6, FRMD5, FRRS1, FSTL5, FXYD3, GADD45G, GDNF, GLIPR1, GLIPR1L2, GLRX, GLUD1, GNA14, GNAI1, GOLGA5, GOLM2, GOLPH3L, GPCPD1, GPR39, GPX3, GSC, GSTA2, GSTA3, GSTA4, GSTA5, GUSB, H2BC1, H2BC13, HAND1, HAVCR1, HDHD3, HMX1, HNRNPCL2, HOOK1, HORMAD1, HS1BP3, HS3ST6, HSBP1, HSD17B6, HSFX2, IGF2R, IGLL1, IGSF11, INTU, ITCH, ITLN1, ITLN2, KCNK9, KIAA0753, KIF16B, KLF8, KLHL6, KMT2E, KRTAP5-8, KYNU, L1TD1, LARP1, LBR, LEFTY2, LGI4, LHFPL2, LHX9, LMBR1L, LMX1B, LOC102724197, LRP1B, LRRC17, LRRC25, LYZL1, MAGI2, MARVELD1, MC3R, MCF2L2, MED31, MINPP1, MIS18BP1, MLYCD, MRGPRX1, MS4A10, MS4A15, MSRB1, MUC20, MUC4, MYO6, MZT2A, N4BP3, NAF1, NECTIN3, NEK7, NELFA, NICOL1, NMBR, NPHP4, OBI1, OLIG2, OR11H1, OR11H4, OR1J1, OR52K1, OR52K2, OR5H2, OR5K4, OR5M1, PABPC4L, PABPC5, PAPSS1, PARM1, PATJ, PCDH10, PCDH7, PDE6A, PDLIM1, PDZD7, PEG3, PEX39, PFKFB3, PHKA2, PLK2, POGK, POU4F1, PPARGC1B, PPEF1, PPHLN1, PRAMEF13, PRAMEF14, PRAMEF18, PRAMEF19, PRAMEF25, PRAMEF27, PRAMEF6, PRDX6, PRICKLE1, PRKCQ, PRPF40A, PTCRA, PTGS1, PTPN5, PVR, PXDN, QPRT, QRFPR, RABL6, RASA3, RBL1, RBM3, RGPD5, RHOB, RHOBTB3, RMDN2, RPIA, RPRM, RRAGB, S100Z, SACM1L, SAMHD1, SCGB1D2, SCGB2A1, SDE2, SDR9C7, SENP6, SERINC5, SERPINA3, SERPINB2, SERPINB7, SFTPA1, SFTPD, SFXN3, SGMS2, SLC15A1, SLC17A4, SLC1A5, SLC1A7, SLC22A1, SLC2A7, SLC30A10, SLC35F3, SLC36A1, SLC36A2, SLC4A7, SLC6A20, SLC7A4, SNAP47, SNX15, SPATS1, SRPK2, SSBP4, ST20-MTHFS, STARD3NL, STRN4, SVIL, SVIP, TACR3, TBC1D25, TCL1A, THAP6, THBS4, THEM4, THEM5, TIMD4, TLL1, TMBIM1, TMEM121, TMEM141, TMEM14A, TMEM185A, TMEM192, TMEM215, TNFSF11, TPO, TRIM61, TRIM75, TSPAN14, TUBA1B, TUNAR, UBA5, UCK2, VNN1, VPS13A, WDR70, WSCD2, ZBTB43, ZC3H11B, ZCRB1, ZNF16, ZNF184, ZNF195, ZNF28, ZNF300, ZNF322, ZNF331, ZNF430, ZNF468, ZNF525, ZNF549, ZNF550, ZNF587B, ZNF596, ZNF678, ZNF682, ZNF705A, ZNF718, ZNF732, ZNF774, ZNF813, ZNF835, ZNF85, ZNF93
Column: spectrum.00485-22-s0004.xlsx-LTR5B-Genes_putatively_regulated_by_LTR5B

Genes (310): ABCC12, ABI1, ACO1, ACTL7B, ADAMTS16, ADAMTS2, ADAMTS3, ADCK1, ADIPOQ, ADM, AGXT2, AKAIN1, AKR1A1, ALDH1A1, ALDH3B2, ALDH8A1, AMELY, AMPD3, ANKDD1B, ANKRD26, ANXA1, AP1S1, APELA, APOF, APPL2, ARL11, ASH1L, ATP23, BICD1, BOC, BPY2, BPY2B, BPY2C, BRD3, C3orf18, CAB39, CACNA2D2, CACNA2D3, CAPN13, CCDC102B, CCL4, CD48, CDKL4, CDY1, CDY1B, CEACAM20, CEP126, CEP97, CERT1, CHCHD4, CHD6, CHMP6, CHRNA6, CILP, CLEC4D, CLEC6A, CNIH4, CNR1, CNTLN, COL22A1, CPO, CRLF3, CRP, CRPPA, CRYAA, CTSO, DAB2IP, DCAF12L1, DDX3Y, DDX6, DEFB107A, DEFB107B, DENND4A, DET1, DLGAP1, DNA2, DNAJB6, DOK6, DR1, DUSP23, EEA1, EEF2KMT, ENTPD6, EPHA7, ERV3-1, F11R, FA2H, FABP2, FAM170A, FBXO22, FGF10, FN3K, FNDC10, FNTB, FOLR1, FOLR3, FOXA1, FOXK1, FXYD4, GOSR1, GRM4, GSTA3, GSTA4, H2BC13, H3-5, HGSNAT, HYAL4, HYCC1, IFT172, IGSF23, IL36G, IL37, ILRUN, IPO8, IRAK1BP1, ITLN2, ITM2C, KCNK9, KCNU1, KIF2B, KIF9, KLF7, KLHL7, KLRB1, KLRG2, KMT2E, KRTCAP3, KTI12, LCLAT1, LGALS12, LHFPL3, LHX8, LIPH, LOC102724594, LPCAT1, LRIG3, LUC7L2, LUZP2, LYPLA1, MAP4K3, MEOX2, METTL4, MGAT1, MLN, MMP24, MPHOSPH8, MRPL20, MRPL35, MRPL36, MRPS11, MRPS30, MSTO1, MX1, NAT2, NDST3, NDUFAB1, NDUFAF7, NDUFV1, NECAB1, NHS, NMUR1, NPFFR2, NUAK1, NUDT4, NVL, OR11H4, OR4F15, OR6C3, OR6C75, PABPC5, PARP16, PDE4D, PDE5A, PDGFC, PHKB, PID1, PLAAT4, PLPP1, PLPP7, PLXND1, PNISR, POT1, PPP1R15A, PPP1R2B, PPP1R3A, PPTC7, PRDX1, PRLR, PRODH, PRR16, PRRC2B, PRSS38, PSD3, PSMA8, PTAR1, PTPRN2, PTPRU, PUF60, PYGB, RAB15, RAB3B, RAB3C, RAD9B, RASGEF1A, RBFOX1, RBMY1J, RCBTB1, REEP1, REPS2, RIMS3, RMP64, RNF112, RNGTT, RPL24, RPL8, RPTOR, RUFY1, SARDH, SCGB1D1, SCGB2A1, SCN8A, SELENOK, SEMA4A, SEMA5A, SEMA6A, SENP2, SETD2, SGCD, SGK1, SH3GL2, SIPA1L3, SLAMF1, SLC24A1, SLC25A16, SLC25A44, SLC38A9, SLC44A5, SLC47A1, SLC4A8, SMIM30, SNRPC, SPHKAP, SSTR1, SSU72, ST6GAL1, STOM, SULT6B1, TAF11L14, TAF4B, TBC1D3B, TBCD, TCEA1, TEX13C, TEX44, TFRC, THAP1, TIMELESS, TMCC1, TMED5, TMEM114, TMEM64, TMPRSS15, TMTC1, TNK2, TOM1L1, TP63, TPRG1, TPTE2, TRAM1L1, TREH, TRIM60, TRIM61, TRPC6, TSPY2, TTC5, TULP2, U2AF1, UBE2E1, UBE2E2, UBE2Q2, UNC93B1, UQCRFS1, UTY, VAV2, VSIG10, WASL, WDR5, WDR59, WNT7A, WNT9A, YY1AP1, ZFP3, ZFP30, ZFP62, ZNF184, ZNF33B, ZNF420, ZNF432, ZNF517, ZNF568, ZNF571, ZNF573, ZNF614, ZNF684, ZNF695, ZNF696, ZNF703, ZNF718, ZNF732, ZNF92
Column: spectrum.00485-22-s0004.xlsx-LTR5Hs-Genes_putatively_regulated_by_LTR5Hs

Paper: PMC9430305
